Paper: PMC3585216
Source: Rummagene, which extracts columns of genes from supplementary tables. Genes are given as human symbols even where the study used another organism, and not in the table's order.

Column: pone.0057655.s002.xls-Interactome_details-1_MS_susceptibility_GWAS
Caption: of first degree interactors for GWAS-genes from each category; susceptibility, severity and IFN-ß response (**Table S2**)  Interactome details – List of 3 MS related GWAS-genes and their interactors. (XLS)  Click here for additional data file
Genes (81): KIF1B, BATF, GPC5, PTGER4, FOXG1, ASAP1, IL7R, ZMIZ1, MANBA, SUMF1, AHI1, TMEM74B, C1GALT1, IL12B, MET, EOMES, ZNF433, ZIC1, WDR7, SP140, HLA-DQB1, CD58, MERTK, MALT1, TNFSF14, JARID2, RELN, ASAP2, GPR65, CIMAP1B, SLC30A7, IL12A, CENPC, MYB, CBLN2, METTL1, SGCD, RFK, HLA-B, CLEC16A, SH3GL2, PDZRN4, CYP27B1, MPV17L2, CUEDC1, ACP5, MPHOSPH9, HLA-DRB1, CXCR4, ZFHX3, EVI5, HLA-DRA, IL2RA, SLC25A36, KCNB2, CYP24A1, CD6, TAGAP, DKKL1, MAPK1, BACH2, PTPRK, IL22RA2, HHEX, ZFP36L1, RPL5, CD40, STAT3, TNFRSF1A, RAB38, CBLB, MYC, NLRP11, AXDND1, IRF8, PLEK, EN1, FUT8, CSMD1, VAV2, CD86

Column: pone.0057655.s002.xls-Interactome_details-Unnamed_2; pone.0057655.s006.xls-Toppgene_input_details-1_MS_susceptibility_GWAS_897_Interactors
Genes (869): TRAF6, EEF1D, LAGE3, ECHS1, SLC25A36, SMURF2, ITCH, MAP2K1, UBA52, BTRC, PPIB, SIN3A, SNRPB2, CD40LG, RFK, TNIP1, SGTA, TNPO1, PFAS, PACSIN1, BIRC2, HR, GABARAP, MAPRE1, CLEC16A, CAD, LTA, SEC13, DDT, IL22, CD8A, VARS1, EFEMP2, MAPK9, GOT2, CCR5, RPS3, TTLL12, IL12RB2, ESR1, AHI1, SOCS3, TSLP, C1GALT1C1, RRM1, DYNLRB1, SMAD3, STAM, SQSTM1, CD6, IRF2, SP140, MARCHF8, RPS27, NPEPPS, CAV1, PRKDC, AKR1B1, CANX, RUVBL1, KIF1B, PACSIN2, H4C1, ATAD3A, DAB1, GABARAPL2, VHL, EPPK1, TRA, CD81, SYNCRIP, DDIT3, LRRC40, RASSF1, TRIP11, LRRC59, SGK1, ETV6, SDC4, TRAF3, SLC25A1, EP300, EGR2, FASTKD4, EHMT1, STAT2, IL12RB1, RPL23A, RIPK2, OMA1, PCMT1, AFP, ASH2L, TNF, ATP6V1A, SDCBP, PREP, PRPF40B, RFC5, RELA, STMN1, C1GALT1, EIF3F, IGF2BP1, TDP2, HSPA4, FBXW5, BABAM2, RANBP10, CD28, ATP1A4, CSMD1, EEF1A1, SUMO2, TNFSF10, CLTA, CRLF2, MPV17L2, VAPA, SGCD, EGFR, CNOT9, PDIA4, ATP5F1A, PSMA6, SUZ12, TLE1, PSMA3, WDR4, AASDHPPT, TRAF3IP2, EIF3H, MCTS1, RPL5, DCTPP1, TUBB, DLG3, KLRD1, CITED1, GMPS, PCNA, ACP5, SET, GSPT1, RPS9, SOD2, BANF1, NUP155, HES1, MYOC, EZH2, FUS, SEC63, HSPA6, DYNLL1, HLA-DQB1, KMT2A, LMNB1, FLNA, PAICS, MYH9, PCBP1, CASP3, HCRT, KPNA3, RPA2, NCOR1, VPS35, PSMD2, CTAG1B, DDX21, NPM1, SMAD1, SLC30A7, RANBP1, DAPK3, ZFP36L1, ALB, SHC1, KIR3DS1, SPSB1, CXCR4, RAB1B, REPS2, PLCG1, PGRMC1, MET, PTPRB, PACSIN3, PAFAH1B2, GAB1, HGF, PPM1D, CDH1, CUEDC1, SUMF1, MTF2, FKBP3, TRIP10, HLF, PSTPIP1, DNAJA3, UBA2, ACAT2, MIF, STRAP, PXN, BAG4, SGCA, EEF1G, IRF1, BMPR1B, TARDBP, GATA6, CD2, OAT, IL7R, DIABLO, PTPN1, ZFHX3, VDR, ACTG1, SEC61A1, FCHSD1, AR, IL2RA, PIK3R1, RALBP1, MDM2, HNRNPA1, UBE2K, MOAP1, ATP1A1, HLA-DRB4, HLA-DRB1, LMO4, GPS1, TOMM40, KCNB2, KRTAP4-12, MAPK8, TBCA, MAPK11, DLG2, TUBB2A, PLS3, NCK1, DAD1, SH3KBP1, AKR7A2, SOCS1, RBBP4, BATF, RANGAP1, ACTN1, BIRC5, CNTRL, EVI5, ATP5MG, MYL6, NCOA6, UBC, MYC, PLXNB1, UQCRC2, MTHFD1, NUDT5, USP11, TPM3, AKT1, GAB2, FBL, INPPL1, ZMYND11, CSNK2A1, ZNF433, UBTF, TUBB6, MPHOSPH9, IL12A, JAK2, BIRC3, TUBA3C, CALR, YWHAG, HSPE1, GIPC1, ITGB4, GLI1, IKBKG, RPA3, SRC, CKMT1B, HLA-DQA1, SUMO1, SHMT2, SMAD4, PCDHA4, TTF2, TRADD, B2M, TPT1, RPL38, UPF2, HSD17B4, LRP8, THSD7A, SLC39A7, STARD13, PTPN12, MEN1, RBBP5, NAP1L1, PRKCQ, RAB1A, PSMD6, MCM6, CRK, RPS26, GATA2, HARS1, LRPPRC, GPC4, KPNB1, MS4A1, CBLN3, ASAP1, PAX5, PSMD4, SAR1A, POLR2H, RTCA, UBE2I, ITSN1, RPL3, TBCE, RPL37A, JARID2, YWHAZ, XPOT, PTGER4, FLNC, VAV1, INPP5D, IPO7, GCN1, ARHGDIA, AURKB, PSME3, ARRB2, FANCI, SNRPA1, TARS1, PTPRC, S100A11, ARHGEF4, SKP2, PATZ1, HSPA4L, TAGLN2, CPEB1, APC, NDUFS1, MCM7, IL2RB, HGS, SIRT1, HLA-DMA, TKT, IRF8, KDM5B, DNAJB9, GLMN, HSPA9, RARS1, CBR1, JUNB, XRCC6, GRPEL1, DCC, FANCD2, DAXX, MYB, ICAM1, PTPN6, CTSG, KCTD12, NUTF2, PTPRG, GDF9, EEF1B2, CTNNB1, CD58, TSN, EIF3D, PTK2, INPP5A, ACAT1, CD80, DMXL2, PTPN11, RARA, SEC23A, SOS1, APEH, CAPRIN1, HIPK2, MYL12A, FOXH1, MERTK, NFKB1, FYN, CSTB, RAB3GAP1, TRAF2, PIAS3, TNFRSF6B, TMED2, CPSF6, RPL29, BTF3, PLXNB2, HCK, PDZRN4, TBP, ERAP1, PSMB3, TUBB3, SIRT2, WNK1, TXN, CBLN2, GPC5, WDR48, FHL1, TNFRSF1A, KIR3DL1, SMC2, AFG3L2, WDR7, HLA-C, DNAJA1, SPTAN1, SMC3, THBS1, WASF1, EIF3I, PFKP, SMC1A, TRIM28, FUT8, EHMT2, RAB38, SH3GL2, HSPA5, MUC20, PDCD6IP, AMFR, BUD13, PLK1, CTTN, HPRT1, RAB21, OGT, TLR2, MTPN, PFKL, RRP1B, STAT5A, RCC1, ZMIZ1, HERPUD1, UBB, TNFSF13, GNAI1, DHX9, PABPC1, CREBBP, RELN, GPR65, IL12B, JUN, DAPK1, TGFBRAP1, HLA-B, IARS2, NUDC, PTK2B, CSNK1A1, H3-4, SLC25A6, PIP4K2B, CYCS, CD40, BID, SUV39H1, CENPC, MAP3K14, GLI2, TRB, EBI3, TNK2, GLI3, PLXNB3, CYP27B1, HSD17B10, TAB2, HHEX, RAB7A, SRP68, CASP2, UGGT1, FOXG1, VMA21, TEC, ARHGAP1, SYK, JUND, BAG1, HAX1, ALDH9A1, PSMD13, CAPZA1, SFXN1, CD74, F13A1, TIMM50, SNAPC5, AHCY, YWHAH, DLG1, PGD, FBXW2, ALCAM, PEBP1, GAS6, CSF1, FOXO1, ASAP2, IL4R, RBBP7, RPS21, INCENP, IFI35, TLE3, VDAC3, C1QBP, HADHA, HSP90AB1, CAVIN2, PTPRO, FASLG, PDCD4, ATP2A2, AXDND1, CACYBP, ABL1, GNA13, COPS3, FBXO5, RAB5C, RUVBL2, DLAT, GDI1, NOL3, MAPK1, E2F1, GRK3, CSNK2B, CALM1, BCL10, NKX2-5, SCFD1, MSN, TUFM, CDIPT, METTL1, GLUL, LILRB2, BCL6, CLTC, DLG4, SNX9, VCP, TRMT112, GFPT1, IPO13, SPP1, H2AC4, HSP90AA1, CARD11, TRAP1, ARL1, TRAF5, TXNDC17, HSPA1A, LAMP1, SRP72, RCN2, HNF4A, DPP4, FOS, RACK1, PDCD5, HLA-DRA, RCAN2, ZBTB16, NUCLEOLIN, MIS12, CXCL8, ZNRD2, JAK3, SUPT16H, SND1, STAT3, SERBP1, BACH2, USP14, GABARAPL1, SGCG, XRCC5, PTPN3, SKI, TNFRSF25, MCM3, MDC1, IL2RG, DKKL1, VDAC1, MRPL23, BRCA1, SMYD2, PPP2CB, UNC119, SMARCA2, NCKAP5, CHUK, RHOA, PA2G4, RXRA, HLA-DMB, SLC25A5, LTA4H, GRAP2, GOT1, RAB14, SBDS, RPS27A, RDX, CASP7, NCOR2, PSMC6, PNP, ELANE, MANBA, UBE2D3, WDR5, PML, RPL11, RPAP1, LYN, GANAB, MAP1LC3A, VLDLR, LRIG1, CTPS1, MAPK14, NASP, MYL11, TP53, NLK, FAS, NSMAF, RAB6A, SSR1, IRF4, EZR, H2AC8, ERN1, EIF2S3, CASP8, SSR4, FOXO4, SGCB, NVL, PSMB4, MAF, MT-CO2, MYBBP1A, RIF1, ATF7IP, MRPL40, PCBD2, SEC11A, TNFRSF14, MALT1, GATA4, TRPC4AP, PTPRJ, BAG2, JAK1, MYO6, DRG1, CDKN2A, SNX2, FSCN1, CD86, ARF1, MADD, ESD, ERP44, RPN1, IL22RA2, IL2, SOX8, IL7, KCNV1, RANBP9, CLTCL1, TFRC, HDAC1, PTGES3, HSPA1L, RPL23, RPS6KA3, NLRP11, PAX6, DNAJB12, ARRB1, MAP3K7, SPI1, MAP3K8, LTBR, ERC2, TPP2, PTPRK, ERP29, MYCBP, NPHP1, HLA-DRB5, CACHD1, RPL32, HLA-DOA, ARF6, CD4, SMPDL3A, MYH10, TRAF1, UBE2G2, DDOST, TGFBR1, CLIC1, COPG1, HBA1, SP100, CD5, USP15, ZIC1, APEX1, ACVR1, EOMES, CTLA4, MAFK, STAT1, NUP43, LILRB1, EXOSC4, SNTA1, MON2, IKBKB, ADSS2, SLC1A5, DDX3X, GLRX5, CNR1, MBP, PCDHA6, HGFAC, HLA-A, AHSA1, HINT1, NAA15, DUSP3, TRIM21, FADD, TAGAP, CS, SNX3, TNFSF14, PSMA1, PSMB6, B4GALNT2, AIMP1, TBC1D4, CD82, CEBPB, BCAP31, CXCL12, CRADD, SDHA, CEBPE, CASP10, LTB, COPS5, STAT5B, LIN9, RPS14, ZWINT, GRB2, TIMM13, ACTR2, SOX10, PLEK, TRIB3, CNTNAP2, H2BC3, TNFRSF10B, AIFM1, CBL, CLPP, FBXW7, HNRNPM, BMPR2, MED15, PARP1, PSMB1, SMAD2, EN1, PATJ, VAV2, KATNA1, HLX, CYB5B, RAB2A, SLC25A3, RPL24, SRP14, PF4, IPO8, CYP24A1, MAGEA1, PSMD3, FOXO3, RPS23, PSMA7, EIF5A, PTN, RIPK3, CD63, CBLB, RIPK1, APLP1, RCC2, HSPA8, IL23A, COPS2, TUBB2B, ANXA2, ZBTB17, ARPC2, RPS16, CSDE1, RPS6KA1, SEL1L, SNRNP40, PFN2, PSMC1, PSMD1, ACTR1A

Column: pone.0057655.s002.xls-Interactome_details-2_MS_severity_-_GWAS
Genes (13): NLRP11, MET, LEKR1, ACP5, C1GALT1, BUD13, ELOF1, CD83, CENPC, POPDC3, CBLN2, YWHAG, TRIM2

Column: pone.0057655.s002.xls-Interactome_details-Unnamed_6; pone.0057655.s006.xls-Toppgene_input_details-2_MS_severity_-_GWAS_457_Interactors
Genes (429): IRS2, RACGAP1, PARD3, C1QBP, TNIK, HSPA1A, PARD3B, KLC1, MICALL1, UBTF, CHEK1, PRKCD, PNN, RAF1, PRKCQ, SAMD4A, COQ7, PPFIBP1, DCAF7, KRT85, FAM13B, LMO7, UBE2U, SRGAP2, HSPD1, CRTC1, PRPF40A, UBE2D1, BAIAP2L1, CPSF3, LARP1, GAB2, PRKCG, PRP4K, LRCH3, NDE1, FAM53C, HSPB6, CLK2, LUC7L2, KRT34, PTPRG, SPSB1, LRFN1, SRSF11, SRSF3, TRA2A, MAP3K2, RABGEF1, SHCBP1, EPB41L2, TERF1, SRSF4, GIT1, NLRP11, CDH1, FARP2, MSL2, RIPOR2, PUF60, THRAP3, DYNC1H1, CLINT1, CLK3, CLK1, KMT5B, KCNK9, SAMD4B, MTREX, EPB41, MIS12, UBE2D2, MPHOSPH9, CYFIP2, KRT37, BAG1, PRPF38B, RPAP1, HSPA1B, PRKCB, MARK3, CDC5L, MIEF1, ANKS1A, EML3, CYFIP1, C1GALT1C1, UBE2K, LRP1, DFFA, COPS5, SMC1B, MAGOH, RPL3, CENPC, EPN2, DOCK7, SIRPA, SHROOM2, CDK17, PTPN14, MAPKAP1, RAB11FIP5, PIK3R1, MARK1, FOXO1, UBE2W, TUBB, TSC1, TUBA1A, TP53, PRKDC, KCNK3, MUC20, PRMT1, PRMT5, RGS12, RMDN3, NELFE, TRIM21, ARHGEF16, UBE2E3, TP53BP2, NOLC1, TSC2, HGFAC, MCM5, CBL, PKP2, CRTC2, PRLR, PRKCZ, ZBTB16, ARHGEF2, MFAP1, SLC25A3, TIAM1, CLTC, SRGAP3, AKAP13, CAD, TFE3, LSR, TNFSF10, MET, NCBP1, ACIN1, HIVEP2, ATP5F1C, TRIM2, DDX5, ARRB1, CPAP, NCKIPSD, GSK3A, SFN, KIF5B, SRRM2, PLEKHA5, INPP5E, CSE1L, EIF4A3, PTPN12, HNRNPCL1, EEF1A1, CLASP1, KRT38, ITGB4, GIT2, NDRG1, UCP2, TAF15, STK4, FRY, CNR1, PTPN1, KLC2, CGNL1, BAD, CEP170, PLXNB3, JAKMIP1, MYCBP2, ZWINT, PTPRB, YWHAG, N4BP3, HSPA9, FLNA, DAND5, LRIG1, ZC3HC1, WNK1, RAB11FIP2, BAIAP2, GAB1, PRKCA, RALGPS2, YWHAQ, AKT1S1, SHPRH, TUBB2A, NEFL, AFDN, INPPL1, TBC1D1, KLC3, ARAF, RASAL2, CTNNB1, EDC3, GBF1, PIK3R4, SPTBN1, CDK16, ELOF1, RASSF8, PDCD5, TNFAIP3, NADK, ARRB2, KIF23, VIM, SYNPO2, TMEM102, DDX27, CDKN1B, CGN, PANK2, ANKHD1-EIF4EBP3, KIF5C, DHX15, PAK1, MYO5A, KIF1C, UBE2D3, CAMKK1, RNPS1, ARHGEF7, PPP6R3, SH3BP4, LBR, UCP3, RPS2, MPRIP, MAPK14, MDC1, SF3B3, UBE2E1, HGF, PGAM5, SUMO2, UBE2H, DAXX, USP8, ZNF638, MDM4, SPP1, P4HB, YWHAE, PLCG1, INPP5D, RRM1, PLXNB2, SRPK1, PPIG, ERC1, DDX39A, ARHGEF6, CEP250, TUBA4A, WEE1, ZFP36, CFL1, LUC7L3, SON, KRT31, ESR1, RANBP9, DISC1, CCS, ABLIM1, RABEP1, ALB, SAMSN1, RAPGEF6, TBC1D4, SRC, CLASP2, GPC4, FOXO3, CCT2, ATP5F1A, ABL1, SHKBP1, ACP5, CRTC3, HDAC7, BCLAF1, GLMN, STAT3, SF3B1, DNAJA3, ATP5F1B, HNRNPH1, PIK3C3, HGS, EWSR1, YWHAZ, RPA2, FRMD6, NEDD4L, RPS27A, SH3KBP1, PTPRC, SRSF1, C1GALT1, CD83, HECTD1, FRYL, CEP95, OSBPL3, KRT33B, DCP1A, CTNND1, JUN, KRT18, PPP1R12A, SMC1A, EGFR, PRPF19, MAPK9, KIF1B, SNRNP200, BCR, DENND4A, PLXNB1, MAP3K3, GRB2, ITPRID2, FAS, PTGES2, KLC4, PFKFB2, NUMBL, SH3BP5L, SRRM1, CBLN3, IRS1, PABPC1, NCKAP1, KRT35, TRA2B, CASP3, SAP18, UBE2D4, PAK4, PTPRJ, MARK2, IGF1R, SRSF6, CKAP2, SVIL, EGR2, ZBTB21, CDK11B, SNRNP40, TAB1, CHMP6, EFTUD2, PHLDB2, YWHAH, MYH10, NDEL1, ZC3H18, WWTR1, SHTN1, PPFIA1, MAP3K20, HSPA8, CBLN2, PTPN11, PTPN3, KIAA0408, YAP1, KCNK15, SRSF10, RAI14, UBC, BRAF, HDAC4, SOS1, SNX2, CCNY, EEF1G, VAV1, GTPBP4, FGD6, RANBP10, TJP2, DAPK3, SHC1, HDAC5, PTPRK, IRS4, RSRC1, DDX17, PCBD2, BUD13, PTPRO, ING1, CTTN, CHAF1A, UBE2E2, NUFIP2, HNRNPA1, KRTAP19-5, SYNPO, KRT82, CTPS1, PPP1R3D, LIMA1, PI4KB, VANGL2, POPDC3, CAMSAP2, EPB41L3, DYRK1A, USP37

Column: pone.0057655.s002.xls-Interactome_details-3_Interferon-ß_response_GWAS
Genes (18): STARD13, IFNAR2, LRRC49, GRIA3, TAFA1, NPAS3, POFUT2, ZFAT, ADAR, CIT, GPC5, HAPLN1, CAST, ZMAT4, COL25A1, MCTP2, ZFHX4, DAB2

Column: pone.0057655.s002.xls-Interactome_details-Unnamed_10; pone.0057655.s006.xls-Toppgene_input_details-3_Interferon-ß_response_GWAS_138_Interactors
Genes (135): USP18, NPAS3, INPP5D, PPFIA2, COL25A1, LYN, LRRC49, EPB41L1, DVL3, ACAN, SMARCD3, CAPNS1, MCTP2, IFNA8, NCK1, PPFIA1, CAST, AP2A2, PCLAF, ZMAT4, CNTN2, DISC1, TUBA4A, TGFBR2, JAK1, ABL1, IFNA1, PPFIA3, NSF, MMP7, RACK1, STAT1, PPFIA4, VCAN, IFNA5, SDCBP, RHOB, HSP90AB1, AXIN1, RND3, STAT2, TUBA1A, GRIA3, SNCA, MMP2, PRKCB, APLP2, MMP10, HMGCR, XPO1, TYK2, CFTR, TUBA1B, SRC, ZFAT, PRKCD, GRIN1, DVL1, NECAP1, TGFBR1, HTRA1, FGR, MYC, DAB2IP, CASP7, ITPR1, ZFHX4, LDLR, IFNA2, MIB1, PPM1G, MMP9, CASP1, IAPP, CSK, RHOA, PIN1, TAX1BP1, PLCG1, DLG4, TAFA1, GRIA2, SMAD1, EP300, HDLBP, HSP90AA1, IFNAR1, CREBBP, APLP1, GRB2, IFNAR2, MMP3, PRKCG, LRP1, RAC1, FYN, GZMB, ITGB3, SQSTM1, RHOC, SMAD2, ATXN1L, GRIP1, SMURF2, DVL2, IFNB1, GRIP2, PICK1, MAP1LC3A, STAT3, KIF1B, APP, PIK3R1, GABARAP, CAPN1, CIT, ADGRB2, LRP2, MYO6, AP2M1, ADAR, DAB2, CRK, POFUT2, GPC5, HAPLN1, IRF9, ITGB5, USP22, DIP2A, SMAD3, GRIN2D, STARD13, UPF1, CASP3

Column: pone.0057655.s003.xlsx-Common_interactors-MS_susceptibility_and_MS_severity_GWAS
Caption: categories in a pairwise fashion using methodology similar to Menon and Farina [14] (see **Table S3**)  List of the shared interactors from all three GWAS categories. (XLSX)  Click here for additional data file
Genes (157): COPS5, C1QBP, VAV1, RANBP10, BRAF, ZC3H18, DAXX, TUBB, MUC20, PTPRO, MAPK14, PTPRB, IRS4, PHLDB2, HSPA1A, PTPRK, JUN, ERC1, MYO5A, ESR1, ABL1, PTPN3, PAK1, MET, ZWINT, SH3KBP1, PRKCD, CEP170, RAB11FIP5, GAB1, TBC1D4, CBLN3, ITGB4, PRKCQ, CFL1, PLCG1, SH3BP4, ZBTB16, LMO7, SOS1, ATP5F1C, GPC4, MYCBP2, INPP5D, EGR2, PTPN1, DOCK7, FRMD6, EEF1G, FOXO1, SNRNP200, INPPL1, NDE1, TUBA4A, PDCD5, CLTC, UBTF, YWHAQ, ARHGEF7, GLMN, MAPKAP1, STAT3, PRKCZ, SUMO2, EFTUD2, RRM1, RPA2, CBL, HSPD1, EGFR, HGFAC, CNR1, DAPK3, SF3B1, CBLN2, SF3B3, ALB, ARRB2, SPP1, LRIG1, TNIK, RPS2, YWHAG, HDAC4, PLXNB3, CTPS1, PCBD2, PIK3R1, PTPRJ, CTNND1, ZFP36, TUBA1A, TP53, ACP5, MDC1, HGS, SRC, CSE1L, CTTN, YWHAH, CASP3, TIAM1, GSK3A, DDX17, CDH1, PRLR, WNK1, RAF1, KIF1B, UBC, TSC2, MIS12, SMC1A, MPHOSPH9, RPS27A, CTNNB1, EEF1A1, FAS, PLXNB1, GRB2, GAB2, FOXO3, TRIM21, PTPRG, ARHGEF2, CENPC, HGF, FLNA, MAPK9, HSPA8, PLXNB2, DYNC1H1, PRKDC, IRS1, YWHAZ, ARRB1, CCT2, DNAJA3, DHX15, C1GALT1C1, LBR, SNX2, TNFSF10, CAD, PTGES2, SHC1, NLRP11, YWHAE, SPSB1, PTPN12, SNRNP40, BCR, PTPN14, PTPRC, BAG1, RANBP9, PTPN11

Column: pone.0057655.s003.xlsx-Common_interactors-MS_susceptibility_and_IFN-ß_GWAS
Genes (47): GRB2, INPP5D, HSP90AB1, CSK, LYN, CREBBP, SDCBP, EP300, JAK1, SQSTM1, RAC1, MCTP2, CRK, STAT1, AXIN1, RHOA, SMURF2, MIB1, STAT2, GPC5, STAT3, TGFBR1, HSP90AA1, PIN1, TUBA1A, ABL1, KIF1B, GABARAP, PRKCD, XPO1, SMAD1, PIK3R1, SNCA, MAP1LC3A, TUBA4A, STARD13, APLP1, DLG4, FYN, NSF, PLCG1, MYC, SRC, SMAD3, SMAD2, TUBA1B, NCK1

Column: pone.0057655.s003.xlsx-Common_interactors-MS_severity_and_IFN-ß_GWAS; pone.0057655.s005.xls-Freq_of_comm_MS_sev_IFN-ß-Unnamed_1
Genes (17): STAT3, ABL1, INPP5D, PRKCD, TUBA1A, SRC, TUBA4A, CASP3, PRKCB, GRB2, PRKCG, DISC1, LRP1, PIK3R1, KIF1B, PLCG1, PPFIA1

Column: pone.0057655.s003.xlsx-Common_interactors-Shared_interactors_from_all_three_GWAS_categories
Genes (10): TUBA1A, GRB2, TUBA4A, KIF1B, PRKCD, PLCG1, PIK3R1, ABL1, SRC, INPP5D

Column: pone.0057655.s006.xls-Toppgene_input_details-Unnamed_2
Caption: were not identified by ToppGene Suite were removed from further analysis. (For details, see **Table S6**)  Details of pathway enrichment analysis – input data and results. (XLS)  Click here for additional data file
Genes (14): SNRNP40, TRMT112, ASAP1, HNRNPM, AIMP1, UBE2K, HNRNPA1, SGK1, NAA15, ASAP2, CNTRL, TAB2, EZR, TDP2

Column: pone.0057655.s006.xls-Toppgene_input_details-Unnamed_4
Genes (24): SRSF6, ZC3H18, ANKHD1-EIF4EBP3, SNRNP40, CDK16, SRSF11, HNRNPH1, CDK11B, DCAF7, UBE2K, SRSF3, SNRNP200, MPRIP, RMDN3, TAB1, LUC7L3, SRSF1, SRSF4, TRA2B, HDAC7, PPP6R3, HNRNPA1, CDK17, SRSF10

Column: pone.0057655.s009.xls-MS_drugs_target_genes-Genes_encoding_molecules_thought_to_directly_interact_with_or_be_modulated_by_the_drug
Caption: interact with or are thought to be modulated by these 7 drugs was compiled (**Table S9**)  List of MS drugs and their possible mechanism of action along with gene/s involved. Interactome analysis of MS drugs-genes. (XLS)  Click here for additional data file
Genes (21): ITGB1, TOP2B, ABCG1, ITGA4, RRM2B, CD52, SLC28A3, ABCG2, CNTF, SLC29A2, VCAM1, TOP2A, RRM1, SPHK1, SLC29A1, DHODH, BDNF, CASP3, SPHK2, RRM2, SLC28A2

Column: pone.0057655.s001.xlsx-MS_susceptibility_GWAS-Reported_Gene_s
Caption: the 2 pharmacogenomics publications. An overview of the studies is given in Table 1 (**Table S1**)  Detailed records of GWAS from the GWAS catalog used in these analyses. (XLSX)  Click here for additional data file
Genes (84): ASAP2, SUMF1, CXCR5, RPL5, SGCD, DDAH1, MPV17L2, PDZRN4, ZNF433, SAE1, SH3GL2, SLC30A7, HLA-DRA, EOMES, PTPRK, VAV2, RELN, FOXG1, CBLB, CD86, CD6, RFK, CYP24A1, MAMSTR, MYNN, ZFP36L1, STAT3, MALT1, TNFSF14, CUEDC1, MAPK1, MPHOSPH9, PVR, IL2RA, RAB38, MYB, ZIC1, CIMAP1B, NDFIP1, SLC25A36, NFKBIZ, IL22RA2, TMEM74B, KCNB2, WDR7, PTGER4, ZMIZ1, RPS6KB1, CSMD1, KIF1B, CD40, BACH2, PLEK, GPR65, EXTL2, HLA-DRB1, DKKL1, IL7R, ZBTB46, EN1, BATF, MERTK, MANBA, CD58, CXCR4, TAGAP, CLEC16A, HHEX, HLA-B, SOX8, IL12B, SYK, AXDND1, GPC5, IRF8, IL12A, FUT8, AHI1, TCF7, TNFRSF1A, RGS14, MYC, SP140, SLC15A2

Column: pone.0057655.s001.xlsx-MS_susceptibility_GWAS-Mapped_Gene_s
Genes (52): RAD21L1, CD58, ASAP1, ZMIZ1, STAT3, SLC30A7, CXCR5, SP140, SLC15A2, AHI1, SYK, NDFIP1, PDZRN4, TAGAP, TNFSF14, CBLB, KIF1B, HLA-DRA, MYNN, MPV17L2, CD6, ZBTB46, CSMD1, MERTK, ZNF433, MAPK1, RPL5, TNFRSF1A, SPEF2, MANBA, VAV2, MALT1, BATF, BACH2, CIMAP1B, GPC5, DKKL1, IL7R, CLEC16A, ZFP36L1, CD86, PVR, SUMF1, AXDND1, NCKAP5, SAE1, RGS14, MPHOSPH9, RELN, CYP24A1, RPS6KB1, IL2RA

Column: pone.0057655.s001.xlsx-MS_severity_GWAS-Reported_Gene_s
Genes (11): JARID2, CENPC, C1GALT1, TRIM2, YWHAG, ACP5, NLRP11, ZFHX3, MET, CBLN2, POPDC3

Column: pone.0057655.s001.xlsx-Response_to_IFN-ß_GWAS-Unnamed_3
Genes (14): STARD13, COL25A1, ZFAT, ADAR, GPC5, LRRC49, TAFA1, ZFHX4, CAST, IFNAR2, MCTP2, ZMAT4, DAB2, HAPLN1

Column: pone.0057655.s005.xls-Freq_of_comm_MS_sus_MS_sev-Unnamed_1
Caption: and frequencies of their interaction between any 2 MS related interactomes are given in **Table S5**  Frequency of common interactors. (XLS)  Click here for additional data file
Genes (145): ARHGEF2, EFTUD2, TRIM21, RPA2, ZC3H18, TSC2, NDE1, PRKDC, PTPN14, CAD, ARRB2, PLXNB2, SHC1, CTNND1, RAF1, GLMN, SPP1, PTPN1, ESR1, EGR2, C1QBP, FRMD6, FOXO1, SMC1A, RPS27A, MDC1, GAB2, WNK1, LMO7, PTPN12, MUC20, FLNA, SH3KBP1, RANBP10, UBTF, GAB1, DHX15, MAPK9, GRB2, PRLR, CBL, CTPS1, CLTC, ALB, IRS4, PRKCD, GSK3A, PAK1, ZWINT, TNFSF10, COPS5, RAB11FIP5, DNAJA3, SH3BP4, PTPRG, BCR, PRKCZ, INPPL1, HSPD1, CEP170, ZFP36, HGFAC, PTPRB, MIS12, DAXX, PIK3R1, HGS, SF3B3, MAPKAP1, TNIK, YWHAZ, HSPA1A, TUBA4A, PTPN11, FAS, RRM1, ERC1, MAPK14, PRKCQ, CTTN, EGFR, PTPRC, YWHAH, SNX2, SUMO2, TUBB, TIAM1, PLXNB1, CTNNB1, BAG1, SNRNP40, ARHGEF7, ABL1, PTGES2, PLXNB3, PDCD5, CDH1, IRS1, CCT2, ARRB1, DOCK7, CFL1, TUBA1A, FOXO3, SNRNP200, TP53, RPS2, CSE1L, INPP5D, SPSB1, PTPN3, SOS1, DYNC1H1, C1GALT1C1, HSPA8, MYCBP2, LBR, CBLN3, BRAF, PHLDB2, CASP3, PCBD2, TBC1D4, LRIG1, DDX17, PTPRJ, PLCG1, ITGB4, JUN, YWHAE, GPC4, SRC, ZBTB16, EEF1A1, HDAC4, CNR1, EEF1G, ATP5F1C, SF3B1, RANBP9, MYO5A, HGF, PTPRO, VAV1, YWHAQ

Column: pone.0057655.s005.xls-Freq_of_comm_MS_sus_IFN-ß-Unnamed_1
Caption: and frequencies of their interaction between any 2 MS related interactomes are given in **Table S5**  Frequency of common interactors. (XLS)  Click here for additional data file
Genes (41): PIK3R1, NSF, PLCG1, SMAD3, HSP90AA1, DLG4, SDCBP, STAT2, PRKCD, SMAD2, CRK, KIF1B, EP300, CSK, SMAD1, STAT1, SNCA, MAP1LC3A, TGFBR1, SMURF2, HSP90AB1, AXIN1, TUBA1B, FYN, NCK1, LYN, PIN1, APLP1, CREBBP, TUBA1A, GABARAP, TUBA4A, GRB2, MIB1, RHOA, INPP5D, RAC1, ABL1, SRC, SQSTM1, JAK1
